Gene lists read by software from the paper's tables and supplementary files (Rummagene). Names were converted to human gene symbols, whatever the organism studied; row order is not kept.

Genes (103): ADGRB2, AMPD3, ARHGEF2, ARHGEF40, ARIH2, ASMTL, BRAF, CCDC28A, CDCA2, CDCP1, CELF4, CLIC6, CLSPN, CNOT12, COL4A2, CORO2A, DAPK1, DCHS1, DYRK1B, EHBP1, ELOVL5, EMSY, EPHB6, EPPK1, ETV5, EYA4, FAM168B, FRAS1, FTCD, GABRB3, GRIN3A, HAS1, HIVEP1, HRH2, IFT140, IGF2R, IGSF3, INAVA, INTS3, ITGAL, ITGB4, ITPRID2, KCNJ10, KRTAP10-11, LARP4B, LATS1, LENG9, LINGO3, LRP10, LRRFIP1, MAN2B1, MFHAS1, MLXIPL, MMP26, MRRF, MUC2, NAPSA, NR3C2, NUMA1, NUP50, OR52I1, OXA1L, PACSIN2, PARS2, PCNX4, PLAGL1, POLE, PRSS1, PTGFR, PTPN21, QTMAN, RABEP2, RAD50, RBM12B, RBM14-RBM4, RECQL5, RPL36, SACS, SCNN1G, SENP3, SLC27A5, SLC7A2, SMC1B, SPECC1, SPEN, STIL, STON1, SYT7, TANGO6, TDP1, TENM3, TEX15, TGFBR1, TLN2, TMCC3, TMEM121, TRPM4, TRPV4, TSKS, VAC14, VIPR2, YLPM1, ZNF668
Column: supp_mcs.a006227_Supplemental_Table_1.xlsx-Mutations-Hugo_Symbol
Caption: Supplemental Material

Paper: PMC9808553
